Source: Rummagene, which extracts columns of genes from supplementary tables. Genes are given as human symbols even where the study used another organism, and not in the table's order.

Genes (31): ANGPT1, KIAA1549, BMP5, E2F7, CCDC85A, CNTN1, DGKH, DCTN5, EP400, CDK5R1, CNTN4, GOSR1, CHRM1, DSCAM, CSMD1, BMPR2, CCND3, CCDC152, ICE1, CREM, JAZF1, CD101, ID3, CYRIB, FMN1, C12orf42, GPR139, CPM, DSCAML1, ADAM12, CHRNA7
Column: ijms-20-03804.nxml--Spoken_Language
Caption: 390 SNPs that exhibited a nominal p-value ≤ 0.05 and odds ratio ≥ 3 (**Table 12**)  Genes associated with SNPs identified by case-control association analyses using dA.DZ twins as cases and dNA.DZ twins as controlsOR1J2PCM1PCSK6PDCD4PDE9APDGFDPDZD2PKNOX2PLCG2PRKAG2PRKCEPRPF4BPSD3RBMS3RHBDF2RNF213ROBO1RPH3ALSCOCSEC16BSETBP1SLC22A23SLC39A11SMC6TMTC2TRIP11TTC7ATUBGCP5YIPF5

Genes (32): NTM, PPIE, PPP4R3A, PAX3, L3MBTL4, UNC5D, MGAT4C, MGAT5, YY1, TCHP, WWC2, SYT6, NRXN1, LHFPL3, SLC30A8, NOP58, NPAS3, TMEM192, LRRFIP1, TLN2, KLHL29, LYPD6B, TNS3, PIEZO2, NCALD, LHX4, PDE4B, SLC1A7, OVCH2, STX8, NOS1AP, TOP2B
Column: ijms-20-03804.nxml--Nonverbal_Commun

Genes (32): LCORL, GCNT1, CDH20, ABHD6, LRRC4C, ANKRD44, ADAMTS8, COL20A1, DLG2, CCND3, L3MBTL4, DCAF16, LIM2, FAT4, FLVCR1, CMKLR1, LARGE1, CHL1, CEP95, BMPR2, ITIH5, CCDC85A, CSMD1, KCNIP4, EYS, EPHB1, LDB2, AGMO, ANKS1B, BCAS3, IL1R2, CADM1
Column: ijms-20-03804.nxml--Play_Skills

Genes (24): ZNF207, STK32B, PLCXD3, NCAPG, MGAT4C, RNF24, STAC, MICA, TRIOBP, RYR2, PAX3, SPATA13, MTCP1, GALNT17, PIEZO2, WNK2, RARB, PCDHGA1, SLC22A23, TMEM38A, NOP58, SLC27A6, SKAP2, NCALD
Column: ijms-20-03804.nxml--Social_Skills

Genes (41): FAT4, ID3, E2F7, ADPRHL1, DPF3, CMKLR1, AGMO, DCAF16, DLG2, DFFA, GCNT1, DISC1, FZD4, CSMD1, CCND3, FIP1L1, BMPR2, ITSN1, ADGRG1, CA10, CCDC60, ADAMTS8, EYS, ANKRD44, DNAJC10, CCDC102B, CMTM7, COBLL1, CHRM3, CCDC85A, HBS1L, CHN2, CLMP, EPHB1, AMPD3, GALNTL6, CPE, CTNND2, BEND4, CCDC8, GREM1
Column: ijms-20-03804.nxml--Pers_Behav

Genes (25): DST, FER, SLIT3, ROBO1, CSMD1, RBMS3, SNTG2, TUBGCP5, CTNND2, DMD, CNTN4, ABCA13, GABRB1, CACNA1A, PSD3, GRIP1, FHIT, MCPH1, CACNA2D3, SLC39A11, NELL1, NTNG1, SETBP1, ESRRB, NXPH1
Column: ijms-20-03804.nxml--Unnamed_5

Genes (30): ALMS1, DNAH5, ESRRB, CACNA2D3, KIAA0232, CSMD3, C20orf96, CACNA1A, CDK14, GALC, NTNG1, HEG1, NELL1, LRP1B, DST, DMD, MCPH1, FERMT1, CCDC191, ALDH3B2, ATP8B4, NCOR2, DCC, ARHGAP28, CTNND2, FAT4, CSMD1, MYOM3, LRP11, ABCA13
Column: ijms-20-03804.nxml--Unnamed_6

Genes (29): SETBP1, PRP4K, TMTC2, PLCG2, RHBDF2, PCSK6, PDZD2, PRKAG2, PSD3, TTC7A, YIPF5, PKNOX2, SLC39A11, TUBGCP5, PDCD4, TRIP11, RBMS3, PDGFD, PRKCE, ROBO1, PDE9A, RPH3AL, PCM1, RNF213, SMC6, SEC16B, SCOC, SLC22A23, OR1J2
Column: ijms-20-03804.nxml--Unnamed_7

Genes (42): LHPP, MECOM, P4HA2, PLCXD3, NAALAD2, CAVIN3, RBFOX1, PRKN, PKD1L1, PFKP, LRRC4C, NOP58, PLXDC1, PCDHGA1, NCAPG, LRIG3, NDRG2, MYO18B, PLPPR4, PAX3, MGAT4C, PTPRE, RARB, MMP9, NCALD, MARK3, MYH11, PLPPR5, PCSK5, PITPNA, PREP, MCPH1, MAGI3, OPA3, PDE8A, PDGFC, PTPRK, PIEZO2, PSD3, LMO1, MTCP1, RABGAP1L
Column: ijms-20-03804.nxml--Unnamed_8

Genes (35): USP37, RUNX1, ZNF804B, SRD5A1, STX8, SLC44A1, SLCO2B1, SHISA6, SRGAP3, TMEM108, SUPT3H, ZNF630, STAC, THSD4, REV1, ZFP64, TNS3, RNF144B, XYLT1, TMEM135, TRDN, WNK2, STK11, TTC27, SPOP, WDSUB1, ZNF142, SGCZ, RNASE8, RPTOR, TMEM245, RCOR1, SLC16A9, SPATA13, ST6GALNAC3
Column: ijms-20-03804.nxml--Unnamed_9

Genes (28): PTPRD, MTBP, BNIP3L, MAML2, PLD6, SLC67A1, CORO2A, GRIP1, ST8SIA5, GABRR2, SYNPO2L, APOLD1, MRPS6, SORBS2, KCNAB1, RAPGEF5, FHAD1, OR2H2, IL31RA, PLCB1, UNC13C, PRICKLE1, RNLS, MXRA5, AKAP19, GPC6, CDH13, GRAMD1C
Column: ijms-20-03804.nxml--Unnamed_10

Genes (29): CACNA2D3, ARHGAP28, ABCA13, CTNND2, CSMD3, ALMS1, CDK14, PRIMPOL, ALDH3B2, CLYBL, CSMD1, ANO4, CCDC102B, CWC27, CDKAL1, ATXN3, BBIP1, CACNG2, C20orf96, ACVRL1, CACNA1A, CNOT10, CMSS1, CARD6, CD36, CNTN4, CCDC3, ATP8B4, BBOF1
Column: ijms-20-03804.nxml--Case-control_Association_Analysis_of_dA_DZ_vs_dNA_DZ

Genes (28): IRS1, DST, FAT4, HAL, FAM89A, DNAH5, DKK3, GALC, DMD, FER, FHIT, KCNIP4, GRIP1, HSPA12A, EXOSC1, GABRB1, IFT81, HVCN1, FERMT1, KCNN3, ADGRA2, GAS7, HEG1, ADGRA3, DCC, FREM1, FAM216A, ESRRB
Column: ijms-20-03804.nxml--Overlap_with_SFARI

Genes (30): OR1J2, OR8U8, NCOR2, NELL1, LRP11, LIN52, MYO15B, NRDE2, MCPH1, KSR2, NXPH1, OAS2, PCM1, MAST4, KIAA0232, MYOM3, PALLD, MIPEP, MARCHF1, ADGRL3, KCTD16, NMNAT2, LRP1B, KLHDC7A, CCDC191, LDLRAD3, NTNG1, KLHL1, MPP7, MAL2
Column: ijms-20-03804.nxml--Overlap_with_Exome-seq

Genes (28): PRKG1, PDE3A, PIP5K1C, RCN1, RNF180, PKNOX2, PDE9A, PCSK6, PDZD2, PSD3, RGS17, PLCG2, RABGAP1L, RHBDF2, RBMS3, PRKAG2, PIP5K1B, POU2F3, RNF213, PRP4K, ROBO1, PDGFD, PEX13, RASGEF1B, PPARGC1A, PDCD4, PRKCE, PDXK
Column: ijms-20-03804.nxml--Unnamed_3

Genes (25): SNTG2, TUBGCP5, XRCC4, YIPF5, SLC25A21, SLC5A12, SMC6, RPH3AL, SLC12A2, VIT, TBCE, SCOC, TTC7A, SETBP1, SLC39A11, TMEM182, TMTC2, SORCS2, SFMBT2, SLIT3, TRIP11, SLC22A23, SYT9, SNX9, SEC16B
Column: ijms-20-03804.nxml--Unnamed_4

Paper: PMC6696087
